Paper: PMC8667583
Source: Rummagene, which extracts columns of genes from supplementary tables. Genes are given as human symbols even where the study used another organism, and not in the table's order.

Column: fmolb-08-783889.nxml--SF
Caption: SF1 and SF2 have been reported to be associated with G4s, as shown in **Table 1**  Human helicases have been proposed to bind and/or unwind G4sSF1DNA2MOV10MOV10L1SF2BLMWRNRECQ5βFe-SDDX11/ChlR1XPDRTEL1DEADDDX2/eIF4ADDX3XDDX5DDX17DDX21DDX24DDX42DDX58
Genes (16): BLM, WRN, DNA2, DDX17, DDX21, ERCC2, DDX3X, RTEL1, SRSF1, DDX5, RIGI, DDX42, DDX24, MOV10L1, SF1, MOV10
